Paper: PMC3217937 (part 2 of 20)
Source: Rummagene, which extracts columns of genes from supplementary tables. Genes are given as human symbols even where the study used another organism, and not in the table's order.

Column: 1756-0500-4-471-S1.XLS-Gene_Set-Sox2_targets
Caption: We collected 24 hESC-associated gene sets which were classified into five groups (Table **1**)  Additional file 1Table S1. 24 hESC-associated gene sets  Click here for file
Genes (709): AAMDC AASDH ABCB7 ABCF2 ABHD11 ABLIM1 ABTB2 ACIN1 ACO2 ACOT8 ACOX1 ACTMAP ACTR1A ADAR ADD3 ADGRL1 AGO2 AJUBA AK3 AKIRIN1 AKT1S1 ALCAM ALDH7A1 ALPL AMOTL1 ANKHD1 ANKRD1 ANO8 ANP32A ANP32B AP2A1 AP3B1 APEX1 APH1A APP AQP2 ARF3 ARF4 ARFGEF1 ARHGAP1 ARHGAP11A ARID1B ARID4B ARID5B ARIH1 ARL4D ARMC6 ARRDC3 ATAD2 ATF3 ATF4 ATP5PB ATP6V1G1 AUH AVEN B3GALT4 B4GALT6 BAMBI BCAT1 BCKDHA BCL9 BCLAF1 BDH2 BMP2 BMP7 BTF3L4 BTG1 BUB1B BUB3 C12orf60 C14orf119 C1orf174 C1orf21 C1orf54 C20orf96 CA2 CA4 CABLES1 CACHD1 CACNA1A CACNA2D1 CALM2 CALR CAPRIN1 CAPZA2 CASP9 CAVIN3 CBX3 CBX5 CBY1 CCDC93 CCN1 CCN2 CCND1 CDC14B CDC42BPA CDC45 CDC7 CDH2 CDH3 CDK12 CDK16 CDK6 CDYL CEP41 CEP89 CEP95 CER1 CETN3 CFAP20 CFL1 CIAO2A CISD1 CLIC4 CLN3 CLP1 CNOT8 COA7 COL12A1 COMMD3 COMMD7 COPB1 COPS7A CPT1A CREB3L4 CRIM1 CRIPTO CSNK1E CTH CXCL5 CYB5R2 DARS2 DCAKD DDA1 DDX17 DDX21 DDX39A DDX5 DGLUCY DHDDS DHRS3 DHX38 DIAPH3 DIDO1 DKK1 DNAAF9 DNAJC16 DNM2 DPAGT1 DPH6 DPP3 DPPA4 DPYSL2 DPYSL3 DSCC1 DTNA DUSP12 DUSP6 DVL2 E2F3 EAPP ECPAS EEF2 EGLN3 EGR3 EIF3F EIF4G2 ELAVL2 ENPP2 ENSA EOMES EPHA1 EPM2AIP1 ERBB2 ERRFI1 ETHE1 EXOC5 EXOSC5 EXOSC9 EXPH5 FAM124A FAM76B FANCC FANCF FARSA FAXDC2 FBXL14 FBXL19 FBXO11 FBXO16 FBXW11 FEM1A FEZ1 FGF2 FGFR1 FGFR2 FICD FIP1L1 FOXJ2 FOXN3 FOXO1 FOXP1 FRAT2 FTL FUS FXYD5 FZD1 FZD10 FZD2 FZD3 FZD7 G3BP1 GADD45G GBF1 GDAP1 GET3 GGA1 GGPS1 GJA1 GNA13 GNAI1 GNG10 GNPTAB GPC6 GRHL2 GRID2 GRK3 GRK6 GSK3A GSK3B GSPT2 GTPBP3 GUCD1 GXYLT1 H2AC18 H2AC25 H2AJ H2AX H2BC21 H3-3B H4C3 HAS2 HBP1 HDAC2 HDAC9 HECTD2 HELLS HEPH HESX1 HEXIM2 HHEX HIF1AN HIKESHI HLTF HMBOX1 HMG20A HMOX1 HNRNPA1 HNRNPA2B1 HNRNPC HNRNPK HNRNPL HNRNPUL1 HSD17B12 HSP90AB1 HSP90B1 HUWE1 ICMT ID1 IDH3G IER5L IFI16 IGF2BP3 IGFBP2 IK ILF2 ILF3 ING4 INHBA INO80C INO80D IRX2 IWS1 JADE1 JARID2 JPT1 JUP KANK1 KAT6A KATNBL1 KCNMB4 KCNN2 KDM3A KDR KIAA0319L KIAA1143 KIF11 KIF15 KIF20B KIF26A KIF2C KIFBP KLF5 KLHL5 KNTC1 KPNA3 LAMA4 LAMTOR2 LARGE1 LARP7 LASP1 LEFTY1 LEFTY2 LHPP LINGO1 LOXL2 LRAT LRFN3 LRP2 LRRN1 LSG1 LSM3 LSM4 LYPD1 MAGED2 MAN2C1 MAP3K11 MAP3K12 MAPRE2 MAST1 MAT2B MCTS1 MDC1 MED12 MED17 MED25 MEX3C MINDY2 MKKS MLH1 MLLT10 MOBP MORF4L1 MORF4L2 MOSPD3 MPND MRPL15 MRPL43 MRPL47 MRPS11 MRPS18B MRPS23 MRPS27 MRPS31 MSC MSL3 MTF2 MTM1 MTSS1 MUS81 MYNN MYO9A NAA30 NAA38 NAALAD2 NANOG NAXD NBAS NBR1 NCBP1 NCDN NDUFA11 NDUFA2 NDUFB5 NDUFB8 NEBL NEDD4L NEMF NFE2L3 NIP7 NIT1 NKIRAS1 NKTR NME7 NMU NOC3L NOL6 NOTCH1 NSD3 NSUN3 NUCKS1 NUDT4 NUFIP2 NUP160 NUSAP1 OARD1 OAZ2 OBSL1 ODF2L OGA OGT OIP5 OLFML3 ORC1 ORC6 OSBPL1A OSGEP OXA1L PAK1 PARG PAXBP1 PCBP1 PCF11 PCNX3 PCSK5 PDCL PDPN PER2 PGAP3 PGM2L1 PHF23 PHF8 PIF1 PIH1D1 PIK3R3 PIN4 PIP4P1 PIP5K1C PIPOX PITX2 PLEKHA3 PLEKHG3 PLIN2 PLPP1 PLPP5 PNISR PNMA1 PNP POLDIP3 POLE3 POLR3E POLR3G POU2F1 POU5F1 PPM1B PPM1N PPP1R10 PPP1R11 PPP1R15A PPP1R2 PPP2R1A PPP2R1B PPP2R3A PPP2R3C PPP2R5C PRCC PRDM14 PRDX1 PRKAR1A PRKRIP1 PRNP PRORP PRPF19 PRPF38A PRPSAP1 PRR11 PRSS8 PSEN2 PSMB1 PSMC2 PTN PTPN2 PTPN3 PUM1 PWP1 RAB15 RAB17 RAB25 RAB3GAP2 RAB4B RAB5A RAD23A RAD54B RANBP10 RASA1 RASGRF2 RASL11B RBBP9 RBM22 RBM23 RBM39 RBPMS RCOR3 RDH10 RDH11 RESF1 REST RETREG3 RFX1 RGS10 RIC8B RIF1 RIPK1 RMI1 RNF14 RNF24 RNF31 ROR1 RPL15 RPL30 RPL36A RPL7 RPL9 RPLP1 RPS18 RPS26 RPS29 RPS3A RRN3 RRS1 RSF1 RSRC2 RTN2 SALL1 SAP30 SASH1 SAT1 SAV1 SC5D SCAF1 SCAF4 SCG3 SCNM1 SCNN1A SDCCAG8 SDE2 SDHD SEMA6A SENP2 SERPINA1 SET SF3B5 SFPQ SFRP1 SFRP2 SFXN1 SGK3 SGMS1 SGTA SH3GL3 SINHCAF SKA2 SKIL SLC38A2 SLC39A1 SLC3A2 SLC44A1 SLC7A11 SLC7A5 SMAD3 SMARCAD1 SMG7 SMIM3 SNAPC1 SNAPC3 SNRPA SNRPD3 SNRPN SNX1 SORT1 SOX2 SP2 SPAG9 SPCS2 SPIRE1 SPRED1 SRSF4 SRSF7 SSBP3 SSR4 ST3GAL2 STAP2 STAT3 STC1 STXBP2 SUFU SUGP2 SULF1 SUSD6 TAF12 TAF15 TAL1 TALDO1 TARBP2 TBC1D10B TBC1D17 TBL1XR1 TBP TCAF1 TCF20 TCF7L1 TCF7L2 TDRP TEAD2 TGIF2 THBS2 THOP1 TIA1 TIAL1 TIMM23B TIMM8B TIMM9 TIMP4 TIPIN TJP3 TLE1 TLE2 TLE3 TMEM108 TMEM109 TMEM123 TMEM160 TMEM170A TMEM245 TMEM63A TMSB10 TNC TNFAIP2 TNRC6A TOP2A TPM3 TRA2A TRIM16 TRIM22 TRIM24 TRIML2 TRIR TRIT1 TRPC4AP TSC22D1 TSLIG3A TTF2 TUBB TUBG1 TXNDC12 TXNRD1 UBALD2 UBC UBE2C UBE2D3 UBE2T UBE2W UBP1 UBQLN4 UBR1 UBR5 UFD1 UFM1 UGT8 UIMC1 URM1 USO1 USP25 USP44 USP49 USP7 VASH2 VASP VAT1 VCAN VCPKMT VIM VPS35 VPS52 VRTN WBP11 WDFY2 WDR36 WDR77 WDR81 XAB2 XRRA1 YJU2 ZCCHC14 ZCCHC3 ZCRB1 ZEB2 ZFP36L1 ZFYVE19 ZIC1 ZIC2 ZIC3 ZIK1 ZNF140 ZNF217 ZNF281 ZNF286A ZNF300 ZNF331 ZNF335 ZNF428 ZNF516 ZNF646 ZNF664 ZNF668 ZNF677 ZNF701 ZNF770 ZSCAN2

Column: 1756-0500-4-471-S1.XLS-Gene_Set-NOS_targets
Caption: We collected 24 hESC-associated gene sets which were classified into five groups (Table **1**)  Additional file 1Table S1. 24 hESC-associated gene sets  Click here for file
Genes (175): AASDH ADD3 ANKRD1 ANO8 ARID1B ATAD2 ATP6V1G1 B3GALT4 BAMBI BMP7 BUB1B BUB3 CA2 CA4 CABLES1 CACNA2D1 CAPZA2 CAVIN3 CCN2 CDC14B CDC7 CDYL COL12A1 COMMD3 COMMD7 CPT1A CRIPTO CSRNP2 DHDDS DHRS3 DKK1 DPH6 DPPA4 DPYSL2 DPYSL3 DTNA DUSP12 DUSP6 ENPP2 EOMES EPHA1 EXOSC9 FBXW11 FEZ1 FGF2 FGFR1 FGFR2 FOXO1 FRAT2 FUS FZD10 GJA1 GNG10 GNPTAB GRHL2 GTPBP3 H2AJ HAS2 HESX1 HHEX HMG20A ICMT IER5L IFI16 IRX2 JADE1 JARID2 JPT1 JUP KANK1 KAT6A KATNBL1 KCNN2 KDM3A KDR KIAA1143 KIF15 KLF5 KLHL5 LAMA4 LARGE1 LEFTY2 LHPP LINGO1 LRAT LRFN3 LRRN1 MAN2C1 MED12 MLLT10 MSC MTM1 NAALAD2 NANOG NAXD NEBL NFE2L3 NUCKS1 OBSL1 OGA OLFML3 ORC1 PARG PDCL PHF8 PIPOX PLPP1 PNISR POLR3G POU5F1 PPP2R1B PPP2R3A PRDM14 PRPF38A PRR11 PTPN2 RAB5A RAD54B RASGRF2 RBM22 RESF1 REST RIC8B RIF1 RNF24 ROR1 RPS18 RPS3A SALL1 SET SFRP1 SFRP2 SGMS1 SKA2 SKIL SLC44A1 SMARCAD1 SMIM3 SNRPN SOX2 SPAG9 SPRED1 SRSF4 STAT3 SULF1 TAF12 TAL1 TALDO1 TBL1XR1 TCF20 TCF7L1 THBS2 TIMM23B TLE3 TMEM170A TNC TNRC6A TOP2A TRIM22 TRIM24 TSC22D1 UBE2D3 UBR5 UFM1 URM1 USP44 USP7 VPS52 WDR36 YJU2 ZEB2 ZFP36L1 ZIC1 ZIC2 ZIC3

Column: 1756-0500-4-471-S1.XLS-Gene_Set-NOS_TFs
Caption: We collected 24 hESC-associated gene sets which were classified into five groups (Table **1**)  Additional file 1Table S1. 24 hESC-associated gene sets  Click here for file
Genes (37): ARID1B COMMD3 EOMES FOXO1 HESX1 HHEX HMG20A IFI16 IRX2 JADE1 JARID2 KAT6A KLF5 MED12 MLLT10 MSC NANOG NFE2L3 PHF8 POLR3G POU5F1 PRDM14 REST SALL1 SOX2 STAT3 TAF12 TAL1 TBL1XR1 TCF20 TCF7L1 TLE3 ZEB2 ZFP36L1 ZIC1 ZIC2 ZIC3

Column: 1756-0500-4-471-S1.XLS-Gene_Set-NOS_co-bound
Caption: We collected 24 hESC-associated gene sets which were classified into five groups (Table **1**)  Additional file 1Table S1. 24 hESC-associated gene sets  Click here for file
Genes (326): AASDH ADAMTS16 ADAMTSL1 ADD3 ADRA1A AK9 ANKRD1 APOBEC3G ARID1B ARSD ASIC4 ATAD2 ATP6V1G1 B3GALT4 BAMBI BDH1 BHLHE22 BMI1 BMP7 BRINP3 BUB1B BUB3 C7orf33 CA2 CA4 CABLES1 CACNA2D1 CAPZA2 CAVIN3 CCL2 CCN2 CD82 CD99L2 CDC14B CDC7 CDK14 CDK17 CDYL CHRNA1 CLIC5 COL12A1 COMMD3 COMMD7 CPS1 CPT1A CRIPTO CSAD CSMD3 DACH1 DHDDS DHRS3 DKK1 DLX1 DLX4 DLX5 DLX6 DMRT1 DPH6 DPPA4 DPYSL2 DPYSL3 DTNA DUSP12 DUSP6 EN1 ENPP2 EOMES EPHA1 EPHA4 ERMN ESX1 EXOSC9 FAM180A FBXW11 FERD3L FEZ1 FEZF2 FGF1 FGF2 FGFR1 FGFR2 FLI1 FOXA2 FOXB1 FOXD3 FOXO1 FRAT2 FUS FZD10 GAD2 GALNT3 GALNT8 GBX2 GCNT2 GJA1 GLI3 GNG10 GNPTAB GOLGA6A GRAMD2B GRAP2 GRHL2 GSC GSX2 GTPBP3 H1-3 H1-5 H2AC17 H2AJ H2BC17 H3C11 H3C12 H3C4 H4C13 H4C14 H4C16 H4C5 H4C6 HAND1 HAND2 HAS2 HBG1 HBG2 HESX1 HHEX HMCN1 HMG20A HOPX HOXB1 HOXB3 HOXC4 HSCB ICMT IDO2 IER5L IFI16 IFIH1 IL2RG INHA INSM1 IRX2 ISL1 JADE1 JARID2 JPT1 JUP KANK1 KAT6A KATNBL1 KCNN2 KDR KIAA1143 KIAA1549L KIF15 KITLG KLF5 KLHL5 LAMA4 LARGE1 LBP LBX1 LEFTY2 LGI1 LHPP LHX2 LHX5 LINGO1 LRAT LRFN3 LRRC2 LRRN1 LRRTM3 LY96 MAB21L1 MAN2C1 MBLAC2 ME3 MED12 MEIS1 MLLT10 MSC MTM1 MYF5 NAALAD2 NANOG NAXD NEBL NEUROG1 NFE2L3 NFIA NFIX NKX2-1 NKX2-2 NKX2-3 NPAS3 NR2E1 NR4A2 NR6A1 NUCKS1 OBI1 OBSL1 OGA OLFML2A OLFML3 OLIG3 ONECUT1 OR5AR1 ORC1 OSR2 OTP OTX1 PARG PAX6 PDCL PDE10A PDX1 PHF8 PIPOX PLPP1 PNISR POLR3G POU5F1 PPP1R17 PPP2R1B PPP2R3A PRAC1 PRDM14 PREX2 PRIMPOL PROX1 PRPF38A PRR11 PTF1A PTHLH PTPN2 RAB5A RAD54B RASGRF2 RASSF8 RBM22 RESF1 REST RHD RIC8B RIF1 RNF24 ROR1 RORB RPS18 RPS3A SALL1 SEMA3A SESN3 SET SFRP1 SFRP2 SGMS1 SHC3 SHROOM3 SKA2 SKIDA1 SKIL SLC24A2 SLC24A3 SLC30A1 SLC44A1 SLC60A2 SMARCAD1 SMIM3 SNRPN SOX2 SOX5 SPAG6 SPAG9 SPIC SPMIP9 SPRED1 SRSF4 ST6GAL2 STAT3 STEAP2 SULF1 SYNPR TAF12 TAL1 TALDO1 TBL1XR1 TBX5 TCF20 TCF7L1 TFAP2C THBS2 TIMM23 TLE3 TMEM170A TNC TNRC6A TOP2A TRIM22 TRIM24 TRIM5 TSC22D1 TTI2 UBE2D3 UBR5 URM1 USP44 USP7 VPS50 VPS52 WDR36 WDR49 WDR86 XCL1 YAF2 YJU2 ZEB2 ZFHX3 ZFP36L1 ZIC1 ZIC2 ZIC3 ZIC4 ZIC5 ZNF740 ZYG11A

Column: 1756-0500-4-471-S1.XLS-Gene_Set-Suz12_targets
Caption: We collected 24 hESC-associated gene sets which were classified into five groups (Table **1**)  Additional file 1Table S1. 24 hESC-associated gene sets  Click here for file
Genes (992): ABCC6 ABCC8 ABCG4 ABHD6 ABTB2 ACADL ACAN ACSS1 ADAM12 ADAMTS15 ADAMTS18 ADAMTS5 ADAMTSL3 ADAP2 ADARB2 ADCY4 ADCY8 ADCYAP1 ADGRA2 ADGRB2 ADGRL3 ADM ADRA1A ADRA2A ADRB1 ADRB3 AFF2 AJUBA AKR7A2 ALDH1L1 ALOX15 ALOX5 ALOXE3 ALX1 ALX3 ALX4 AMER2 AMMECR1 AMN AMOT ANKRD11 ANKRD18A ANKRD18B ANKRD20A1 ANKRD27 ANOS1 ANXA2R APBB1IP APCDD1L AQP5 ARHGAP20 ARHGAP6 ARHGEF7 ARL5C ARL9 ASCL1 ASCL2 ASCL4 ASIC2 ASTN1 ASTN2 ATF3 ATOH1 ATOH8 B4GALNT1 B4GALNT2 BARHL1 BARHL2 BARX1 BARX2 BATF3 BCL2 BHLHE22 BHLHE23 BHLHE41 BHMT BMI1 BMP3 BMP8A BMX BNC1 BRINP2 BRINP3 BTG2 C11orf87 C1orf115 C1orf122 C2CD4A CA10 CA3 CACNA1A CACNA1B CACNA1D CACNA1E CACNA1G CACNB4 CADM3 CALCA CAMK2N1 CASZ1 CAV2 CBLN1 CBLN4 CBR3 CBX8 CCBE1 CCNA1 CD34 CD38 CD44 CD70 CD8A CD99 CDC20B CDC50B CDH11 CDH13 CDH23 CDH6 CDH7 CDK16 CDK5R2 CDKN2C CDX2 CDX4 CEBPD CEMIP CFAP276 CFAP299 CFAP91 CFTR CGB7 CGB8 CH25H CHODL CHRD CHRDL2 CHRNA3 CHST8 CIDEA CITED1 CLCN5 CLEC14A CLEC4G CLIC6 CLSTN2 CLTRN CMTM2 CNNM1 CNTFR COCH COL24A1 COL25A1 COL27A1 COL2A1 COL4A5 COL4A6 COL9A2 COLEC12 COLGALT2 COMMD3 COMP CORO6 COXFA4L2 CRABP1 CRACDL CRHBP CRHR1 CRIP1 CRLF1 CRMP1 CRTAC1 CRYBA2 CSF1 CSMD1 CSMD3 CTNND2 CTPS2 CUZD1 CWH43 CXCL1 CXCL14 CXCL16 CYFIP1 CYP1B1 CYP24A1 CYP26A1 CYP26B1 CYP26C1 CYP27B1 CYP2J2 CYP4X1 DACH1 DACH2 DBX2 DCC DCHS2 DCLK2 DDAH1 DGCR6 DGKG DGKI DHH DIO3 DKK1 DKK2 DLC1 DLL4 DLX1 DLX2 DLX3 DLX4 DMRT1 DMRT2 DMRT3 DNAJC22 DNER DOK6 DPF3 DPP6 DPY19L2 DPYSL5 DRD5 DSC3 DSCAML1 DUOX1 DUOX2 DUOXA1 DUOXA2 DUSP4 DUSP6 E2F4 EBF3 ECEL1 EDN3 EFNA1 EFNA3 EFNB1 EGFL6 EGFLAM EGR2 EGR3 EGR4 EIF4E3 ELAPOR1 ELAVL3 ELF4 ELMOD1 EML5 EMX1 EMX2 EN1 EN2 EOMES EPAS1 EPB41L4A EPHA10 EPHA4 EPHA5 EPHB1 EPHB3 EPS8 ERBB4 ERG ERICH5 ESAM ESPN ESX1 ESYT3 ETFA EVA1C EYA2 F2R FAM24B FAM43B FAM81A FAM89A FBLN7 FBN1 FBN2 FBP1 FBXL8 FBXO3 FBXO39 FEV FEZ1 FEZF2 FFAR4 FGF13 FGF20 FGF3 FGF5 FGF9 FIGLA FLI1 FLRT2 FLT3 FOXA1 FOXA2 FOXB1 FOXD2 FOXD3 FOXD4L1 FOXD4L3 FOXD4L4 FOXE1 FOXE3 FOXF1 FOXG1 FOXJ1 FOXL1 FOXL2 FOXO4 FRMD3 FRMPD1 FRMPD4 FUT4 FZD10 FZD2 GABBR2 GABRA2 GABRA4 GAD2 GADD45G GALNT18 GALR2 GAS7 GATA2 GATA3 GATA4 GATA5 GATA6 GATM GBX2 GDA GDF6 GDF7 GDNF GFI1 GFRA1 GFRA2 GGN GHR GHSR GIMAP5 GIPC2 GJB2 GNA14 GNAS GNG12 GPC3 GPC4 GPC5 GPM6B GPR101 GPR12 GPR137B GPR158 GPR27 GPR50 GPR83 GPR88 GRAMD4 GREB1L GRIA2 GRID1 GRIK1 GRIK3 GRIN2B GRIN2D GRIN3A GRK3 GRM7 GSC GSC2 GSTM3 GSX1 GSX2 GUCY1A1 GUCY1A2 GUCY2D HAND2 HAP1 HBA1 HBA2 HCN4 HES2 HES7 HEY1 HHAT HHEX HHIP HLF HLX HMX2 HMX3 HNF1B HOPX HOXB1 HOXB13 HOXB2 HOXB3 HOXB6 HOXB7 HOXB8 HOXC11 HOXC12 HOXC13 HOXC4 HOXC5 HOXC6 HOXC8 HOXC9 HOXD1 HOXD11 HOXD12 HOXD13 HOXD3 HOXD4 HOXD8 HOXD9 HPCAL1 HPCAL4 HPSE2 HRK HS3ST2 HS3ST3B1 HS3ST4 HS6ST3 HSF4 HSPA4L HSPA6 HTR1A HTR2C HTR6 HTR7 HTRA1 HTRA4 ICAM4 ICAM5 IER5L IGF2 IGFBP5 IGSF21 IHH IKZF3 IL15RA IL17RA IL1RAPL1 IL1RAPL2 IL7 ILDR2 IMPDH1 INA INSM1 INSM2 INSRR IRS4 IRX1 IRX3 IRX4 IRX5 ISL1 ISL2 ITGA11 ITGA4 ITPKA ITPKB JUN KAZALD1 KCNA1 KCNA3 KCNA5 KCNAB1 KCNC2 KCNC4 KCND3 KCNH1 KCNH3 KCNIP4 KCNJ2 KCNJ3 KCNJ5 KCNJ6 KCNK12 KCNK13 KCNK2 KCNK4 KCNMA1 KCNQ3 KCNV1 KCTD3 KIRREL3 KL KLF14 KLF4 KLHDC1 KY LAMA3 LAMP5 LAYN LBH LBX1 LCORL LEF1 LETM2 LGALS3 LGI3 LGR5 LHX2 LHX4 LHX5 LHX6 LHX8 LIPG LMX1B LONRF3 LOX LPL LRATD1 LRCH2 LRFN5 LRP2 LRRC3B LRRC71 LRRC8C LRRTM1 LTBP2 LTK LYPD1 LYSMD2 MAB21L1 MAB21L2 MAF MAFB MAL MAP6 MAP7D2 MAPK11 MAPK4 MAPK8IP2 MAPT MCOLN3 MECOM MEGF11 MESP1 METRNL MGARP MGAT5B MGLL MID1 MKX MLLT3 MLNR MNX1 MSC MSX1 MT1A MT1B MT1H MT1M MT1X MTM1 MYF6 MYO5B MYOD1 NAGS NAV2 NBL1 NBPF11 NBPF3 NCAM1 NDNF NDP NDRG1 NEFH NEFL NEFM NELL1 NEUROD1 NEUROD2 NEUROG1 NEUROG2 NEUROG3 NEXMIF NFIA NFIC NFIX NGB NGF NGFR NHS NIBAN1 NID2 NIN NKD1 NKX2-1 NKX2-2 NKX2-3 NKX2-8 NKX3-1 NKX3-2 NKX6-1 NKX6-2 NOG NOL4 NOS1 NOTCH2 NOXO1 NPAS1 NPAS2 NPAS4 NPHS2 NPNT NPR3 NPTX1 NPY1R NPY5R NR0B1 NR2F2 NR4A3 NRCAM NRG1 NRG2 NRK NRP1 NT5C1A NTN1 NTNG2 NTRK1 NTRK2 NTRK3 OAF OCA2 OLFML2B OLIG1 OLIG2 ONECUT1 ONECUT2 OPRD1 OPRK1 OSR1 OSR2 OTOP1 OTOP2 OTOP3 OTP OTX1 OTX2 OVOL1 OXCT2 PAPPA PAQR5 PARD3 PARM1 PAX1 PAX2 PAX3 PAX5 PAX6 PAX7 PAX8 PAX9 PCDH11X PCDH11Y PCDH17 PCDH8 PCSK1N PCSK9 PDE4DIP PDE8B PDGFRA PDX1 PDZD2 PENK PGM5 PGR PHLDB1 PHOX2A PHOX2B PHYHIPL PIGV PIGZ PIP5K1B PIR PITX1 PITX2 PITX3 PKNOX2 PKP1 PLCB1 PLEC PLPPR4 PLS3 PLXNA2 PMP22 PODN POLE POMC POU3F1 POU3F4 POU4F1 POU4F2 POU4F3 PPM1E PPP1R13B PRAC1 PRDM12 PRICKLE1 PRKCE PRKCH PRKG1 PRLHR PRMT8 PROK2 PTCHD1 PTF1A PTGDR PTGER2 PTGER3 PTGER4 PTGFR PTGR3 PTHLH PTPRT PTPRU PXMP2 PYCARD PYY RAB31 RAB33A RAB40B RAB6C RAB9B RAI2 RAPGEF4 RARRES1 RASEF RASGRF1 RASGRF2 RASGRP1 RASL10A RASSF5 RAX RBBP7 RBP4 RBP7 RCSD1 RDH10 REPS2 RFTN1 RGCC RGS10 RGS20 RGS9BP RHOB RIMBP3B RIMBP3C RIMKLA RIN3 RIPK3 RIPK4 RIPOR1 RNF121 RNF128 ROBO3 RORB RPRML RPS6KA6 RSPO1 RSPO2 RTL4 RTN4RL2 RXRG RYR3 SCARF2 SCD5 SCN4B SCNN1G SCP2 SCTR SDC2 SDR16C5 SECTM1 SEMA4F SEMA6D SERTM1 SETD7 SFRP1 SFRP5 SFT2D2 SGPP2 SHC4 SHH SHISA2 SHISA6 SHISAL2A SHOX SHOX2 SIAH3 SIDT1 SIM2 SIX1 SIX2 SIX3 SIX5 SIX6 SLC10A4 SLC12A5 SLC18A3 SLC1A2 SLC1A4 SLC24A4 SLC26A4 SLC27A2 SLC30A10 SLC30A2 SLC30A3 SLC30A4 SLC32A1 SLC35F3 SLC40A1 SLC46A2 SLC5A5 SLC60A1 SLC66A1 SLC6A1 SLC6A11 SLC6A2 SLC6A20 SLC6A3 SLC6A5 SLC8A3 SLC9A2 SLC9A3 SLCO2A1 SLCO4A1 SLCO5A1 SLFN11 SLIT1 SLIT2 SLITRK1 SLITRK2 SLITRK3 SLITRK4 SLITRK5 SMAD6 SMIM14 SNX7 SORCS1 SORCS3 SOX1 SOX10 SOX14 SOX17 SOX21 SOX3 SOX7 SOX9 SPAG6 SPATA18 SPOCK2 SPOCK3 SPON1 SPON2 SPTB SQOR SRD5A2 SRPX2 SSTR1 SSTR2 ST3GAL1 ST3GAL6 ST8SIA1 ST8SIA2 ST8SIA4 STK32B STMN2 STXBP6 SUSD4 SV2B SYT10 SYT12 SYT6 SYTL4 TACR1 TACSTD2 TAFA4 TAL1 TBC1D1 TBL1X TBR1 TBX1 TBX2 TBX21 TBX22 TBX3 TBX5 TCEA3 TCEAL1 TCEAL2 TCEAL3 TCEAL6 TENT5C TET2 TFAP2C TFAP2E THBD THSD1 TLL1 TLL2 TLX1 TLX2 TMEFF2 TMEM132E TMEM163 TMEM164 TMEM255A TMEM26 TMEM54 TMEM59L TMEM88 TMOD2 TMSB15A TNFRSF11A TNFRSF1B TNFRSF9 TOX2 TP73 TPPP3 TRADD TRH TRHDE TRIM36 TRIM67 TRIM9 TRPA1 TRPC5 TRPC6 TSLP TSPAN6 TTYH1 TUBA4A TUBA4B TUBA8 UCN UCP1 UNC5B UNC5C UPB1 USH1G USP3 VASH1 VAX1 VAX2 VDR VIPR2 VSIG2 VSX1 VSX2 VWA3B WLS WNT1 WNT10A WNT10B WNT11 WNT16 WNT2 WNT3 WNT3A WNT6 WNT7A WRAP73 WT1 XYLT1 YRDC ZAR1 ZBTB16 ZCCHC12 ZEB2 ZFHX3 ZFYVE28 ZIC1 ZIC4 ZMYND11 ZMYND15 ZNF287 ZNF365 ZNF436 ZNF503 ZNF703 ZNF711

Column: 1756-0500-4-471-S1.XLS-Gene_Set-Eed_targets
Caption: We collected 24 hESC-associated gene sets which were classified into five groups (Table **1**)  Additional file 1Table S1. 24 hESC-associated gene sets  Click here for file
Genes (1014): AATF ABCA8 ABCC8 ABHD15 ABTB2 ACVR1C ACYP2 ADAMTS15 ADAMTS18 ADAMTS5 ADAP2 ADARB2 ADCY4 ADCY8 ADCYAP1 ADGRG6 ADGRL3 ADM ADRA1A ADRA2A ADRB1 ADRB3 AFF2 AHR ALOX15 ALOX5 ALX1 ALX3 ALX4 AMOT ANKRD13C ANKRD18A ANKRD18B ANKRD20A1 ANKRD27 ANKRD9 ANOS1 ANXA2R APBB1IP APOO AQP5 ARHGAP20 ARID1A ARID3C ARL9 ASAH1 ASCL1 ASCL2 ASTN1 ASTN2 ASXL1 ATAD3B ATF3 ATOH1 ATOH8 ATP1B3 AUTS2 B4GALNT1 B4GALNT2 B4GALT6 BACH2 BAIAP2 BARHL1 BARHL2 BARX1 BARX2 BATF3 BCL2 BCL2L10 BHLHE22 BHLHE23 BHLHE41 BMAL1 BMI1 BMP3 BMP6 BMP8A BMPR1B BNC1 BRINP2 BRINP3 BTG2 BTG4 C11orf87 C17orf100 C1orf122 C2CD4A C7orf57 CA10 CA3 CACNA1B CACNA1D CACNA1E CACNA1G CALCA CALCR CAMK2B CAMK2N1 CASZ1 CBLN1 CBLN4 CBR3 CBX8 CCBE1 CCDC170 CCN2 CD34 CD44 CD70 CD8A CDC50B CDC7 CDH23 CDH7 CDK5R2 CDKN2C CDT1 CDX2 CEBPD CEMIP CENPL CFAP276 CFAP299 CFAP91 CFTR CGB7 CGB8 CH25H CHN2 CHODL CHRD CHRDL2 CHST8 CIDEA CITED1 CLCN5 CLEC14A CLIC5 CLIP4 CLSTN2 CLTRN CMTM2 CNNM1 CNNM2 CNTFR COCH COL12A1 COL19A1 COL24A1 COL25A1 COL27A1 COL2A1 COL4A5 COL4A6 COL9A2 COLEC12 COLGALT2 COMP CORO6 COXFA4L2 CRACDL CREG2 CRHBP CRHR1 CRLF1 CRTAC1 CRYBA2 CSMD1 CSMD3 CSNK1E CTCF CTNND2 CTSD CUEDC1 CUL4A CXCL12 CXCL14 CXCL16 CXorf58 CYP1B1 CYP24A1 CYP26A1 CYP26B1 CYP26C1 CYP27B1 DACH1 DACH2 DARS2 DCC DCHS2 DCLK1 DCLK2 DDAH1 DENND3 DGKG DGKI DHH DHRS13 DIO3 DKK1 DKK2 DLGAP5 DLK1 DLL4 DLX1 DLX2 DLX3 DLX4 DLX5 DMRT1 DMRT2 DMRT3 DMRTC1 DNAJC22 DOCK11 DOK6 DPF3 DPY19L2 DRD4 DRD5 DSC3 DSCAML1 DSP DUOX1 DUOX2 DUOXA1 DUOXA2 DUSP4 EBF1 ECEL1 EDEM2 EEF1D EEF2 EFNA1 EFNA3 EGFL6 EGFR EGR3 EGR4 ELAPOR1 ELAVL1 ELAVL2 ELMOD1 ELOVL2 EML5 EMX2 EN1 EN2 EOMES EPAS1 EPB41L4A EPB41L4B EPHA5 EPHB1 EPHB3 EPHX3 EPS8 ERBB4 ERICH5 ESAM ESPN ESX1 ESYT3 ETV7 EVA1C EVX1 EYA2 EYA4 F2R FAM43B FAM81A FAM89A FARSA FBLN7 FBN2 FBP1 FBXL14 FBXL8 FBXO3 FBXO39 FERD3L FEV FEZ1 FEZF2 FFAR4 FGF10 FGF20 FGF3 FGF5 FGF9 FIGLA FLI1 FLRT2 FNDC1 FOS FOXA2 FOXB1 FOXC1 FOXD2 FOXD3 FOXD4L1 FOXD4L3 FOXD4L4 FOXE1 FOXF1 FOXF2 FOXG1 FOXJ1 FOXL1 FOXL2 FOXQ1 FRMD3 FRMPD4 FUCA2 FUT4 FUZ FZD1 FZD10 FZD2 FZD8 GABRA2 GABRA4 GABRB2 GAD1 GAD2 GADD45G GALNT10 GALNT18 GALR2 GATA2 GATA3 GATA4 GATA6 GBX2 GCM2 GDA GDF6 GDF7 GDNF GFI1 GFRA1 GHR GHSR GIMAP5 GINS1 GJB2 GLIPR2 GNA14 GPC5 GPM6B GPR101 GPR12 GPR50 GPR6 GPR88 GREB1L GRIA2 GRID1 GRIK1 GRIK3 GRIN3A GRK5 GRM3 GRM7 GSC GSC2 GSDME GSTA4 GSX1 GSX2 GUCY1A1 GUCY2D H1-0 H2AC11 H2AC12 H2AC13 H2AC15 H2AC16 H2AC17 H2AC18 H2AX H2BC12 H2BC13 H2BC17 H3C1 H3C10 H3C11 H3C12 H3C2 H3C3 H3C4 H3C6 H3C7 H3C8 H4C1 H4C11 H4C12 H4C13 H4C14 H4C16 H4C2 H4C3 H4C4 H4C5 H4C6 H4C8 H4C9 HAND1 HAND2 HAP1 HBA1 HBA2 HES2 HES7 HEY1 HHAT HHEX HHIP HIC1 HLA-A HLA-B HLA-C HLA-G HLF HLX HMX2 HMX3 HNF1B HOPX HOXA1 HOXA10 HOXA13 HOXA2 HOXA3 HOXA4 HOXA6 HOXA7 HOXA9 HOXB1 HOXB13 HOXB2 HOXB3 HOXB6 HOXB7 HOXB8 HOXC11 HOXC12 HOXC13 HOXC4 HOXC5 HOXC6 HOXC8 HOXC9 HOXD1 HOXD11 HOXD12 HOXD13 HOXD3 HOXD4 HOXD8 HOXD9 HPCAL4 HPSE2 HRK HS3ST3B1 HS6ST3 HSF4 HSPA1A HSPA1B HSPA1L HSPA6 HTR1A HTR1B HTR1E HTR2C HTR7 HTRA1 HYOU1 ICAM5 IER5L IGF2 IGFBP3 IGFBP7 IGSF21 IKZF3 IL1RAPL2 IL20RA IL7 ILDR2 INA INHBB INPP4A INSM2 INSRR INTU IRAK3 IRX3 IRX4 IRX5 ISL1 ISL2 ITGA4 ITPKA JMJD1C JUN KAZALD1 KCNA1 KCNA3 KCNAB1 KCNC2 KCNC4 KCND3 KCNH1 KCNH3 KCNJ2 KCNJ6 KCNK12 KCNK13 KCNK17 KCNK2 KCNK4 KCNMA1 KCNQ1 KCNQ3 KCNQ5 KCNV1 KIRREL3 KL KLF4 KLK4 KY LAMP5 LAYN LBX1 LCORL LGALS3 LGR5 LHFPL3 LHX2 LHX4 LHX5 LHX6 LHX8 LMO1 LMX1B LONRF3 LOX LPL LRATD1 LRCH2 LRFN2 LRFN5 LRP2 LRRC47 LRRC71 LRRTM1 LTBP2 LTK LYPD1 LYSMD2 MAB21L1 MAB21L2 MAF MAFB MAGI2 MAL MAP3K3 MAP3K5 MAP7D2 MAPK4 MAPT MCHR2 MCOLN3 MDGA1 MED11 MED31 MEGF11 MEOX2 MESP1 METRNL MGARP MICB MID1 MKX MLLT3 MLNR MMD2 MNX1 MOB2 MORF4L2 MOXD1 MPHOSPH6 MRPS18B MSC MSX1 MSX2 MT1A MT1B MT1H MT1M MT1X MTSS1 MYB MYF6 MYO5B MYOD1 NAGS NAV2 NBPF11 NCAM1 NDUFA13 NEFL NEFM NELL1 NEURL1 NEUROD1 NEUROD2 NEUROG1 NEUROG2 NEUROG3 NFIX NGB NINL NKAIN2 NKPD1 NKX2-1 NKX2-2 NKX2-3 NKX2-5 NKX2-8 NKX3-1 NKX3-2 NKX6-1 NKX6-2 NOG NOL4 NPAS1 NPAS4 NPNT NPPC NPR3 NPTX1 NPTX2 NPY1R NR2E1 NR2F2 NR4A3 NRCAM NRG1 NRG2 NRIP3 NRN1 NT5C1A NTN1 NTN4 NTNG2 NTRK1 NTRK2 NXPH4 OAF OCA2 OGFRL1 OLFML2B OLIG1 OLIG2 OLIG3 ONECUT1 ONECUT2 OPRD1 OR8A1 OSR1 OTOP1 OTOP2 OTOP3 OTP OTUD6B OTX1 OTX2 OXCT2 P2RX5 PABPC1L2A PAPOLA PAPPA PARD3 PARM1 PARP12 PAX1 PAX2 PAX3 PAX6 PAX7 PAX8 PAX9 PCDH10 PCDH17 PCDH8 PCID2 PCSK1N PDE10A PDE4DIP PDE8A PDGFRA PDX1 PDZD2 PENK PGM5 PGR PHF3 PHOX2A PHOX2B PIGZ PIP5K1B PIR PITX1 PITX2 PITX3 PKNOX2 PKP1 PLA2G7 PLCB1 PLEC PLEKHJ1 PLXNA2 PLXNC1 PLXND1 PMP22 PNRC2 PODN POLE POLR2I POPDC1 POU3F1 POU3F2 POU3F4 POU4F1 POU4F2 POU4F3 PPM1E PPP1R10 PPP1R14C PRAC1 PRDM12 PRDM13 PRDM14 PRELID1 PRICKLE1 PRKCB PRKCE PRKG1 PRLHR PROK2 PSD2 PTAR1 PTF1A PTGDR PTGER2 PTGER3 PTGER4 PTGFR PTGR3 PTHLH PTPRT PTPRU PXMP2 PYY RAB24 RAB32 RAB6C RAI2 RASGRF1 RASGRP1 RASL10A RASSF5 RAX RBM24 RBP4 RELN REPS2 RGCC RGS10 RGS20 RGS6 RGS9BP RIMBP3B RIMBP3C RIMKLA RIN3 RIPK3 RNF128 RNF152 ROBO3 RPRML RPS6KA6 RSL1D1 RSPO1 RSPO2 RSPO3 RTL4 RTN4RL2 RUNX2 RYR3 SCD5 SCIN SCN4B SCNN1G SCRN1 SCTR SCUBE3 SDC2 SELENOS SEMA6D SERTM1 SETD7 SF3A2 SFRP1 SFRP4 SFRP5 SGPP2 SHC4 SHH SHISA2 SHISA6 SHOX SHOX2 SHQ1 SHROOM1 SIDT1 SIM1 SIM2 SIX1 SIX2 SIX3 SIX5 SIX6 SLC10A4 SLC18A3 SLC1A2 SLC1A4 SLC22A3 SLC24A4 SLC25A33 SLC26A4 SLC27A2 SLC30A2 SLC30A3 SLC30A4 SLC32A1 SLC35D3 SLC35F3 SLC6A1 SLC6A3 SLC6A5 SLC8A3 SLC9A2 SLC9A3 SLCO2A1 SLCO4A1 SLCO5A1 SLFN11 SLIT1 SLIT2 SLITRK1 SLITRK3 SLITRK4 SNAP91 SOD3 SORCS1 SORCS2 SORCS3 SOX1 SOX14 SOX17 SOX21 SOX3 SOX5 SOX7 SPAG6 SPOCK3 SPON1 SRD5A2 SRRM2 SSTR1 SSTR2 ST8SIA1 ST8SIA2 ST8SIA5 STC2 STEAP4 STK17A STK32B STMN2 STXBP6 SUSD4 SV2B SYT10 SYT12 TAC1 TAFA4 TAL1 TAP1 TBCB TBL3 TBR1 TBX1 TBX2 TBX20 TBX21 TBX22 TBX3 TBX5 TBXT TCEA3 TCEAL8 TCF15 TCF21 TET2 TFAP2B TFAP2D TFAP2E TGFA TGFB2 THBD TIGD5 TLL1 TLX1 TLX2 TLX3 TM6SF1 TMEFF2 TMEM106C TMEM132E TMEM26 TMEM59L TMEM65 TMEM88 TMOD2 TNFRSF11A TNFRSF25 TP73 TPPP3 TRADD TRH TRHDE TRIM36 TRIM67 TRIM7 TRIM9 TRMO TRPA1 TRPC5 TSLP TSPAN6 TSSK6 TTPA TTYH1 TUBA4A TUBA4B TWIST1 U2AF2 UAP1L1 UBE2K UCN UCP1 ULBP1 ULBP2 UNC5C UPF3A URI1 USH1G VASH1 VAX1 VAX2 VDR VGF VGLL2 VIPR2 VSIG2 VSTM4 VSX1 VSX2 VWA3B WASL WLS WNT1 WNT10A WNT10B WNT11 WNT16 WNT2 WNT3A WNT6 WNT7A WRAP73 WT1 YAF2 YRDC ZBTB16 ZBTB7A ZCCHC14 ZCCHC2 ZEB2 ZFHX3 ZFYVE28 ZIC1 ZIC2 ZIC4 ZMAT5 ZMYND15 ZNF335 ZNF365 ZNF436 ZNF503 ZNF517 ZNF711

Column: 1756-0500-4-471-S1.XLS-Gene_Set-H3K27_bound
Caption: We collected 24 hESC-associated gene sets which were classified into five groups (Table **1**)  Additional file 1Table S1. 24 hESC-associated gene sets  Click here for file
Genes (1069): AATF ABCC3 ABCC8 ABCG4 ABTB2 ACADL ACAN ACTL6B ADAM15 ADAM22 ADAMTS15 ADAMTS17 ADAMTS18 ADAP2 ADARB2 ADCY4 ADCY8 ADCYAP1 ADGRA2 ADGRB2 ADGRL3 ADRA1A ADRA2A ADRB1 ADRB3 ALOX15 ALOXE3 ALX3 ALX4 AMELX AMER2 AMN AMPH ANKRD18A ANKRD18B ANKRD20A1 ANKRD27 ANKRD35 ANXA2R APBA1 AQP5 ARHGAP20 ARHGEF38 ARHGEF7 ARID3C ARID5B ARL10 ARL5C ARL9 ASCL1 ASCL2 ASCL4 ASIC1 ASTN1 ASTN2 ATF3 ATOH1 ATOH8 ATP1A3 AVPR1B B4GALNT1 B4GALNT2 BARHL1 BARHL2 BARX1 BARX2 BATF3 BCAN BCL2 BHLHE22 BHLHE23 BHLHE41 BLVRB BMAL1 BMP6 BMP8A BMX BNC1 BRINP2 BRINP3 BTG2 C14orf132 C17orf100 C1QL1 C1QTNF5 C1orf115 C1orf94 C2CD4A CA10 CA7 CACNA1A CACNA1B CACNA1D CACNA1E CACNA1G CACNB3 CACNB4 CACNG3 CACNG8 CADM4 CALCA CALCR CAMK2B CAMK2N1 CAMK2N2 CASZ1 CBLN1 CBLN4 CBR3 CBX4 CBX8 CCDC50 CCNA1 CD34 CD38 CD47 CD70 CD8A CDC20B CDC50B CDH23 CDH4 CDH6 CDH7 CDK5R2 CDKN2C CDX1 CDX2 CEMIP CERKL CFAP184 CFAP276 CFAP91 CGB7 CGB8 CH25H CHAD CHD5 CHDH CHN2 CHODL CHRD CHRDL1 CHRDL2 CHST8 CIART CIDEA CITED1 CLCN5 CLEC14A CLEC4G CLIC5 CLIP4 CLSTN2 CLTRN CLXN CMTM2 CNNM1 CNNM2 CNTFR CNTN2 CNTNAP5 COL12A1 COL24A1 COL25A1 COL27A1 COL2A1 COL4A5 COL4A6 COL8A1 COL9A2 COLEC12 COLGALT2 COMMD3 COMP CORO6 COX6B2 COXFA4L2 CPM CR2 CRH CRHR1 CRIP1 CRLF1 CRMP1 CRTAC1 CRYBA2 CRYL1 CSF1 CSMD1 CSMD2 CSMD3 CTNND2 CWH43 CXCL14 CXCL16 CYP24A1 CYP26A1 CYP26B1 CYP26C1 CYP27B1 CYP2A13 CYP2A6 CYP2A7 CYP2J2 CYP39A1 DACH1 DACH2 DCC DCHS2 DCLK1 DCLK2 DCX DDAH1 DDX25 DGKG DGKI DHH DIO3 DKK1 DKK2 DLK1 DLK2 DLL4 DLX1 DLX2 DLX3 DLX4 DLX5 DMRT1 DMRT2 DMRT3 DNAJC22 DNER DOK6 DPF3 DPP6 DPY19L2 DPYSL5 DRC5 DRD4 DRD5 DSC3 DSCAML1 DTNB DUOX1 DUOX2 DUOXA1 DUOXA2 DUSP15 DUSP4 DUSP6 DUSP8 DYNC1I1 EBF1 EBF3 ECEL1 EFNA1 EFNA3 EGFL6 EGFLAM EGR2 EGR3 EGR4 EIF4E3 ELAPOR1 ELAVL2 ELAVL3 ELMOD1 ELOVL2 ELOVL3 EN1 EN2 ENTPD2 ENTPD3 EOMES EPAS1 EPB41L4A EPHA10 EPHA3 EPHA4 EPHA5 EPHB1 EPHB3 ERBB4 ERICH5 ERO1B ESAM ESPN ESR1 ESX1 ETV7 EVA1C EVX1 EXOC3L2 EYA4 F2R FAM43B FAM78A FAM81A FAM89A FBLN5 FBLN7 FBN1 FBN2 FBP1 FBXL14 FBXL8 FBXO25 FBXO3 FERD3L FEV FEZ1 FEZF2 FFAR4 FGF11 FGF20 FGF3 FGF5 FGF8 FGF9 FIGLA FLI1 FLRT2 FNDC1 FNDC5 FOXA2 FOXB1 FOXC1 FOXD2 FOXD3 FOXD4L1 FOXD4L3 FOXD4L4 FOXE1 FOXE3 FOXF1 FOXF2 FOXG1 FOXJ1 FOXL1 FOXL2 FOXQ1 FRAT1 FRMD3 FRMPD1 FRMPD4 FUCA1 FUT4 FUT9 FXYD7 FZD1 FZD10 FZD2 GAB3 GABBR2 GABRA2 GABRA4 GABRB2 GABRG3 GAD2 GALNT16 GALNT18 GALR2 GAST GATA2 GATA3 GATA4 GATA6 GBX2 GCC1 GCM2 GDF6 GDF7 GDNF GHR GHSR GIMAP5 GJB2 GKAP1 GLB1L2 GLIPR2 GNA14 GNAO1 GPC3 GPC5 GPD1L GPM6B GPR101 GPR12 GPR150 GPR174 GPR26 GPR6 GPR62 GPR88 GRB10 GRHL3 GRIA2 GRID1 GRIK1 GRIK3 GRIN1 GRIN2D GRIN3A GRK3 GRK5 GRM6 GRM7 GSC GSC2 GSN GSX1 GSX2 GUCY1A1 GUCY2D HAND1 HAND2 HBA1 HBA2 HCN4 HES2 HES3 HES5 HES7 HEY1 HEYL HHAT HHEX HHIP HIC1 HLA-A HLA-B HLA-C HLA-F HLX HMX2 HMX3 HNF1B HOXA1 HOXA10 HOXA13 HOXA2 HOXA3 HOXA4 HOXA6 HOXA7 HOXA9 HOXB1 HOXB13 HOXB2 HOXB3 HOXB6 HOXB7 HOXB8 HOXC11 HOXC12 HOXC4 HOXC5 HOXC6 HOXC8 HOXD1 HOXD12 HOXD13 HOXD3 HOXD4 HOXD8 HOXD9 HPCAL4 HPSE HPSE2 HR HRK HS3ST2 HS3ST3B1 HS3ST4 HS6ST3 HSF4 HSPA1A HSPA1B HSPA1L HSPA6 HTR1A HTR2C HTR6 HTR7 HTRA3 ICAM4 ICAM5 IGFBP1 IGFBP3 IGSF21 IHH IKZF3 IL10RA IL11 IL17D IL17RB IL1RAPL2 IL7 ILDR2 IMPDH1 INA INKA1 INSM2 INSRR IRF4 IRX1 IRX3 IRX4 IRX5 ISL1 ISL2 ITGA4 ITIH5 ITPKA JUN KAZALD1 KCNA1 KCNA3 KCNA5 KCNAB1 KCNC2 KCNC4 KCND3 KCNF1 KCNH1 KCNH3 KCNH7 KCNIP2 KCNIP4 KCNJ10 KCNJ3 KCNJ4 KCNJ9 KCNK12 KCNK13 KCNK17 KCNK2 KCNK3 KCNK4 KCNMA1 KCNQ1 KCNQ3 KCNQ5 KCNS2 KCNS3 KCNV1 KIAA1191 KIRREL3 KISS1R KL KLF4 KLHL1 KLHL13 KLHL14 KLHL17 KLK4 KY LAMB1 LAMP5 LAYN LBX1 LEF1 LEKR1 LGALS3 LGI3 LGR5 LHFPL3 LHX2 LHX3 LHX4 LHX5 LHX6 LHX8 LMO1 LMOD1 LMX1B LONRF3 LPL LRAT LRATD1 LRBA LRCH2 LRFN2 LRFN5 LRP2 LRRC71 LRRTM1 LTBP2 LTK LY6H LYSMD2 MAB21L1 MAB21L2 MADCAM1 MAFB MAL MAN1C1 MAP6 MAPK4 MAPK8IP2 MAPT MAST4 MCOLN3 MECOM MED31 MEIS1 MEOX2 MESP1 METRNL MGARP MICB MKX MLLT3 MLPH MLXIPL MMD2 MMP2 MNX1 MSC MSX1 MSX2 MT1A MT1B MT1H MT1M MT3 MXRA7 MYB MYF6 MYO5B MYOD1 NAGS NAV2 NBL1 NBPF11 NCAM1 NCCRP1 NDRG1 NEFH NEFL NEFM NEGR1 NELL1 NEURL1 NEUROD1 NEUROD2 NEUROG1 NEUROG2 NEUROG3 NFIA NFIC NFIX NGFR NIBAN1 NIN NKAIN2 NKPD1 NKX2-1 NKX2-2 NKX2-3 NKX2-5 NKX2-8 NKX3-1 NKX3-2 NKX6-1 NKX6-2 NOC2L NOL4 NOTUM NOVA2 NOXO1 NPAS1 NPAS2 NPAS4 NPNT NPR1 NPR3 NPTX1 NPY1R NPY5R NR2E1 NR2F2 NR4A3 NRG1 NRG2 NRGN NRIP3 NRN1 NRXN1 NT5C1A NTN1 NTNG2 NTRK1 NTRK2 NXPH4 OAF OCA2 OLFML2B OLIG2 OLIG3 ONECUT1 ONECUT2 OPRD1 OSBP2 OSR1 OSR2 OTOP1 OTOP2 OTOP3 OTP OTX1 OTX2 OVOL1 OXCT2 P2RX5 PABPC1L2A PADI2 PAPPA PARD3B PARM1 PARP8 PAX1 PAX2 PAX3 PAX5 PAX6 PAX7 PAX8 PAX9 PCDH17 PCDH8 PCDHGC4 PCGF5 PCSK2 PDE10A PDE1B PDE4DIP PDE8A PDE8B PDGFRA PDX1 PDZD2 PENK PGM5 PGR PHLDB1 PHOX2A PHOX2B PHYHIPL PIGZ PIP5K1B PIR PITX1 PITX2 PITX3 PKNOX2 PKP1 PLEC PLLP PLP1 PLXNA2 PLXNC1 PMP22 PODN POLE POLR3GL POMC POU3F1 POU3F2 POU3F4 POU4F1 POU4F2 POU4F3 PPM1E PPP1R13B PPP1R14C PRAC1 PRDM12 PRDM13 PRKAG2 PRKCB PRKCE PRKCH PRKD1 PRKG1 PRLHR PROK2 PRR18 PRRT1 PRSS12 PRUNE2 PSD2 PTF1A PTGDR PTGER2 PTGER3 PTGER4 PTGFR PTGR3 PTHLH PTPRN2 PTPRT PTPRU PXMP2 PYY RAB11FIP3 RAB33A RAB40B RAB6C RAB9B RAMP1 RAPGEF4 RARA RARRES2 RASGEF1C RASGRF1 RASL10A RASSF5 RAX RBBP7 RBP4 RBP7 RCSD1 REEP1 REPS2 RFX4 RGCC RGS10 RGS20 RGS9 RGS9BP RIMBP3B RIMBP3C RIMKLA RIMS4 RIPK3 RNF128 RNF2 RNPEPL1 ROBO3 RPRML RPS6KA2 RPS6KA6 RSPO1 RSPO2 RSPO3 RTBDN RTL4 RTL5 RTN4RL2 RUNX2 RXRG RYR3 SAMD11 SATB2 SCD5 SCIN SCN4B SCNN1G SCTR SCUBE3 SECTM1 SEMA3B SEMA4F SEMA6D SERTM1 SEZ6 SFRP1 SFRP4 SFRP5 SFTPC SGPP2 SH3GL2 SHC4 SHH SHISA6 SHISAL2A SHOX SHOX2 SIDT1 SIM1 SIM2 SIX1 SIX2 SIX3 SIX6 SKAP1 SLC10A4 SLC16A11 SLC17A6 SLC17A7 SLC1A2 SLC1A4 SLC22A3 SLC24A4 SLC25A27 SLC26A4 SLC26A5 SLC27A2 SLC30A10 SLC30A2 SLC30A3 SLC30A4 SLC32A1 SLC35D3 SLC35F3 SLC35G1 SLC40A1 SLC60A1 SLC6A1 SLC6A11 SLC6A2 SLC6A20 SLC6A3 SLC6A5 SLC9A2 SLC9A3 SLCO2A1 SLCO3A1 SLCO5A1 SLFN11 SLIT1 SLIT2 SLIT3 SLITRK1 SLITRK3 SMOC2 SMPD3 SNAI2 SNCAIP SNTB1 SORCS1 SORCS3 SOWAHA SOX14 SOX17 SOX7 SOX8 SOX9 SPAG6 SPOCK3 SPON1 SPON2 SPTB SPTBN4 SRD5A2 SSBP4 SSTR1 SSTR2 ST8SIA2 ST8SIA4 ST8SIA5 STC2 STK32B STMN2 STX1A STXBP6 SUSD4 SV2B SYNE1 SYT12 SYT6 SYT7 TAC1 TACR1 TACSTD2 TAFA4 TAL1 TAP1 TBR1 TBX1 TBX2 TBX20 TBX21 TBX3 TBX5 TBXAS1 TBXT TCAF2 TCEA3 TCEAL1 TCEAL8 TCF21 TET2 TFAP2B TFAP2D TFAP2E TGFA THBD THBS2 TIGD3 TLE2 TLL1 TLX1 TLX2 TLX3 TMEFF2 TMEM106C TMEM132E TMEM151A TMEM163 TMEM185A TMEM255B TMEM54 TMEM59L TMEM88 TMOD2 TNFRSF1B TNFSF9 TP73 TPPP3 TRADD TRH TRIM28 TRIM36 TRIM67 TRIM7 TRIM9 TRPC5 TSLP TTLL7 TTLL9 TTPA TTYH1 TWIST1 UCN UCP1 ULBP1 ULBP2 UNC5B UNC5C USH1G VASH1 VAV3 VAX1 VAX2 VDR VGLL2 VSX1 VSX2 WNT1 WNT10A WNT10B WNT11 WNT16 WNT2 WNT3A WNT5B WNT6 WNT7A WRAP73 WSCD1 WT1 XYLT1 YAF2 ZACN ZBTB16 ZBTB7A ZEB2 ZFHX3 ZFPM1 ZFYVE28 ZIC1 ZIC4 ZMYND15 ZNF436 ZNF503
